Paper: PMC7090291
Gene lists read by software from the paper's tables and supplementary files (Rummagene). Names were converted to human gene symbols, whatever the organism studied; row order is not kept.

Column: enm-35-132-s001.xlsx-Table_S1-Unnamed_2
Caption: The expression levels of 198 proteins in the RPPA data are shown in **Supplemental Table S1**  Supplemental Table S1Protein Expression Data and Differentially Expressed Protein Analysis
Genes (144): MTOR, ADAR, ARAF, CHEK1, MAPK8, BCL2L11, BAP1, ANXA1, IRS1, YWHAZ, LCK, SQSTM1, RAD51, XBP1, RPS6KB1, FASN, CCNB1, BRCA2, BRAF, MAPK14, FOXO3, NFKB1, EIF4E, TSC1, PRKCD, BECN1, PRDX1, FOXM1, AKT1S1, CCNE2, PARK7, JUN, RAF1, MAP2K1, NDRG1, PDK1, VHL, YBX1, BAX, G6PD, SMAD3, ATM, KIT, FN1, CDKN1A, YAP1, NOTCH1, GAB2, XRCC5, ACACA, GAPDH, CCNE1, BCL2, RBM15, PRRT2, DVL3, BAD, RPS6, YWHAE, STAT5A, TSC2, RPS6KA1, MSH6, CDH3, ASNS, CDH2, STAT3, ERCC1, CDKN1B, GATA3, SMAD1, MS4A1, MYC, ITGA2, SYK, WWTR1, ERBB3, NRG1, ERBB2, CDH1, SERPINE1, MRE11, MAPK1, RPTOR, HSPA1A, MAPK9, TUBA1B, ETS1, MYH11, TP53, TTF1, NRAS, PREX1, EGFR, EEF2, KDR, RICTOR, EEF2K, RB1, PIK3R1, COL6A1, PECAM1, CCND1, TP53BP1, ACVRL1, CLDN7, NF2, DIRAS3, STK11, PGR, RAD50, MSH2, PDCD4, PCNA, AR, CASP7, SHC1, IGFBP2, STMN1, SCD, BAK1, PRKAA1, CAV1, PEA15, ERRFI1, TFRC, CHEK2, EIF4EBP1, XRCC1, SRSF1, INPP4B, EIF4G1, RAB25, BCL2L1, ESR1, PXN, MET, MYH9, SMAD4, PTEN, BID, TGM2, SRC, CTNNB1
